Gene lists read by software from the paper's tables and supplementary files (Rummagene). Names were converted to human gene symbols, whatever the organism studied; row order is not kept.

Genes (36): ACTA2, ACTB, AGER, ALDH2, ANXA1, BMPER, BRD2, BSG, CALR, CD27, CTLA4, IL17RA, IL22, IL23A, KRT15, KRT18, MFGE8, MSN, MYD88, NOTCH4, P2RX7, PDIA3, S100A12, S100A8, S100A9, S100B, S1PR2, SCARB1, SHH, TICAM2, TLR3, TLR9, TNFRSF10B, TNFSF12, TRAF3IP2, VIM
Column: pone.0102515.s006.xlsx-Sheet1-Table_S5_List_of_gene_names_represented_in_the_protein_pathways_or_networks_identified_in_high_and_low_milk_yield_samples
Caption: List of gene names represented in protein pathways or networks identified in high and low milk yield samples. (XLSX)  Click here for additional data file

Genes (49): ACTR3, ANXA1, ANXA3, ANXA5, ARHGDIB, BCAS3, CALR, CAMP, CAPZA1, CTSL, EFEMP1, EMG1, ENO1, ESR1, GSN, HSPA8, HSPG2, IDH2, KRT20, KRT25, LMNB1, MAPK14, MFGE8, PDIA3, PDIA6, PDLIM1, PODXL, PRDX5, RHOH, RLIM, S100A8, SCGB1A1, SERPINB1, SERPINB3, SERPINB4, SPRED2, STK39, SUN1, TMOD1, TNFAIP2, TPM4, TPMT, TRIM16, UBC, VIM, WAPL, WDR18, ZFP42, ZNF281
Column: pone.0102515.s005.xlsx-Sheet1-Table_S4_List_of_gene_names_reported_in_protein_pathways_or_networks_identified_during_different_stages_of_lactation
Caption: List of gene names reported in protein pathways or networks identified during different stages of lactation. (XLSX)  Click here for additional data file

Paper: PMC4128602
